Source: Rummagene, which extracts columns of genes from supplementary tables. Genes are given as human symbols even where the study used another organism, and not in the table's order.

Genes (16): ATP6V1B1 ATP6V1C2 ATP6V1E2 CCR4 CMKLR2 LTV1 NUP188 PEX1 SMARCB1 SMYD5 SNX4 SYT1 TGFBRAP1 TPSAB1 VCX VPS45
Column: 12864_2013_6243_MOESM2_ESM.xlsx-CDGJM_200_100_mL-Unnamed_8
Caption: The 7**2**  Additional file 2: Summary of fermentation data for yeast deletants compared to parent BY4743. CDGJM_200 100 mL: Yeast deletants were compared with parent BY4743 in triplicated 100 ml fermentations using CDGJM_200. The degree of protraction was determined as the fermentation duration ratio of the deletant compared to BY4743. 72 genes were identified as effecting fermentation. Durations of 120% and above were considered significant in exhibiting protracted fermentation. An additional 29 genes were examined, 21 of which were shown to result in protracted fermentation in CDGJM_200. CDGJM_20 micro: Yeast deletants were compared with parent BY4743 in micro-scale fermentations using CDGJM_20. 101 clones were examined of which 72 were protracted in fermentation using CDGJM_200. Residual sugar and OD600 was determined at 32 h and 56 h. (XLSX 48 KB)

Paper: PMC4099481
